Paper: PMC10985805
Source: Rummagene, which extracts columns of genes from supplementary tables. Genes are given as human symbols even where the study used another organism, and not in the table's order.

Column: BLOODA_ADV-2023-011869-mmc1.pdf-0-Complete_coding_region_coverage_13_41
Genes (13): RAD21 PHF6 ETV6 DNMT3A ZRSR2 STAG2 CEBPA IKZF1 EZH2 BCOR CUX1 RUNX1 BCORL1

Column: BLOODA_ADV-2023-011869-mmc1.pdf-0-Hotspot_coverage_28_41; BLOODA_ADV-2023-011869-mmc1.pdf-1-Gene
Genes (28): FBXW7 JAK2 IDH2 CSF3R KRAS TET2 MPL SRSF2 PTPN11 NRAS SETBP1 TP53 KIT IDH1 CALR SF3B1 BRAF GNAS WT1 ASXL1 NPM1 KMT2A U2AF1 CBL FLT3 MYD88 GATA2 NOTCH1
